Gene lists read by software from the paper's tables and supplementary files (Rummagene). Names were converted to human gene symbols, whatever the organism studied; row order is not kept.

Genes (245): ACADSB ACER1 ADORA2A AHR AK4 ALDOA ANAPC1 ANGPT1 ANGPT2 AP3B1 ARHGAP29 ASCC1 ATF6 ATG14 ATP5PO BANF1 BAZ1B BCL2A1 BET1 BLM BLNK BTBD1 BUB1 BUB1B CACNG1 CALCB CALM1 CALU CAMK2D CAPZA1 CCT6A CD160 CDC40 CDKAL1 CEBPZ CEP55 CIMAP2 CKAP5 CLSPN CLTC CNIH1 CNR2 COG5 COPB1 CREB1 CSF3R CSNK1A1 CTDSP1 CTNNAL1 CUL3 CYP3A43 CYP51A1 DAG1 DARS1 DDX1 DDX6 DHX9 DMBT1 DMD DOCK9 DSCAML1 DTX3L ECPAS EHHADH EIF2AK2 EIF2AK4 EIF2S2 EIF2S3 EIF3E EIF4G2 ELL2 ELP1 ENDOD1 EPRS1 ETF1 ETS1 EXO1 EXOC2 FLT3 GALP GLO1 GNAI3 GNAL GNB4 GP6 GRM1 GRM4 GTF2H1 HAS3 HDAC2 HHATL HIF3A HSP90AA1 HSPA4 HSPD1 HSPE1-MOB4 HTR2C HTR7 IFNAR2-IL10RB IL10RB IL1A IL2RB IL7R INTS12 INTS7 IPCEF1 IPO5 IPO7 IPO8 ITGA9 JAK1 KCNAB2 KCNJ3 KIF23 KIF4A KIT KPNA4 KPNB1 LIMA1 LOC112694756 MBD3 MBP MCM10 ME2 MED1 MELK MGAM MIOX MMP1 MNAT1 MRPL39 MSH2 MSH6 MSMB MYH10 MYO1B NARS1 NCAN NCAPG2 NCOA1 NDUFS1 NDUFS4 NIPA1 NOLC1 NPM1 NSA2 NUP153 NUP155 NUP205 OPRK1 ORC2 ORC3 ORC4 OXCT1 PABPC1 PALB2 PBRM1 PCDH15 PDE4DIP PDP1 PFKFB1 PGR PIBF1 PIP5K1B PLCE1 PLS3 PMF1 POLD3 PPAT PRKAR1A PRKDC PROKR2 PRPS2 PSMC1 PSMD1 PSMD12 PTEN PTH2R PTPN11 RAB5A RAD51AP1 RALBP1 RARB RARS1 RASGRF2 RBBP5 RBM8A RELA RFC1 RHOBTB1 RHOJ RHOQ RRM1 RSL24D1 S100P SCGB1A1 SDCBP SEC24B SERPIND1 SETD2 SKA1 SLC15A1 SLC16A1 SLC16A9 SLC22A14 SLC7A9 SMARCC1 SNAPC2 SNRPB2 SPART SPDEF SPI1 SRP9 STAM2 STAT1 SUPT16H SUZ12 TAC3 TAC4 TAF7 TBX4 THRAP3 TJP1 TLR1 TOMM70 TOP1 TP63 TRIM37 TRIP12 TTK TUBGCP5 TUT1 UBASH3A UBE2L5 UGGT1 USP14 VCAN WASHC5 WDR44 XPOT XRCC5 YME1L1 ZMPSTE24 ZNF217 ZW10
Column: 13148_2021_1109_MOESM1_ESM.docx-0-Gene_1
Caption: respectively (Fig. 6). Data used for the interaction network was shown in Additional file **1**  Additional file 1: Table S1. Overlap network between DEGs and DMRs

Genes (216): ACADSB ACTL6B ACTR2 ADCY10 ADORA2A ADSS2 AFF3 AIDA AKAP13 ALDOA ANAPC1 ANGPT2 AP1G1 AP3M1 ARHGAP29 ASCC1 ASPN ATF6 ATP5PO BAZ1B BLM BUB1 BUB1B CACNA1B CALCB CALD1 CALM1 CAMK2D CARMIL1 CBFB CBX5 CCDC169-SOHLH2 CDC40 CEP55 CHRDL1 CKAP5 CLDN20 CLSPN CLTC CRCP CREB1 CSF3R CSNK1A1 CTNNA3 CTNNAL1 CUL3 CYP2C8 DARS1 DHFR DHX9 DMD DNAJA1 DNAJC3 DYNC1I2 EHHADH EIF2A EIF2AK2 EIF2S2 EIF4G2 ELP1 EPHA3 EPRS1 ESD ETF1 ETS1 EXO1 EXOC2 F5 FLT3 GDI2 GLO1 GNAI3 GNAL GNG12 GPR55 GRIK2 GRM4 GTF2H1 HCLS1 HDAC2 HMGB1 HMMR HSD17B4 HSP90AA1 HSPD1 HSPE1-MOB4 HTR2C HTR7 IDI1 IFNAR2-IL10RB IGSF10 IL1A IL7R INTS12 INTS7 IPO7 ITCH ITGB1 JAK1 JAKMIP1 KIF4A KIT KLRC1 KPNA4 KPNB1 LARS1 LDHB MAT1A MBP MCM10 MED1 MED18 MEGF9 MELK MINPP1 MMP1 MNAT1 MPL MSH6 MUSK NARS1 NCAPG2 NCOA1 NDUFS4 NFAT5 NIPA1 NOLC1 NPM1 NPPA NSA2 NUDT5 NUFIP1 NUP153 NUP205 OPHN1 ORC3 ORC4 OXSR1 PAICS PARP4 PBRM1 PCYT1B PDE4DIP PGR PIK3R4 PIP5K1B PLS3 PLXDC2 PMF1 POLD3 PRKAR1A PRPS2 PSMD1 PSMD12 PSMD14 PTEN PTPN11 PYM1 RAB3B RAET1E RARB RASGRF2 RBBP8 RBM8A RELA RFC1 RGS4 RHOBTB1 RHOJ RHOQ RNGTT RORB RRM1 RSL1D1 RTF1 SCN10A SCRN1 SDAD1 SEC24B SERPINB5 SETD2 SH3KBP1 SKA1 SLC15A1 SLC26A2 SNRPB2 SPART SRP9 ST3GAL2 STAM2 STAT1 TAC3 TACR2 TAF7 TAX1BP1 TCF7L2 TDRD7 THRAP3 TJP1 TLCD4-RWDD3 TMED7-TICAM2 TMEM123 TOMM70 TOP1 TOP2B TP53BP1 TTK TYRP1 UBE2L5 UBR2 USP14 WAPL WASHC5 XPOT XRCC5 YME1L1
Column: 13148_2021_1109_MOESM1_ESM.docx-0-Gene_2
Caption: respectively (Fig. 6). Data used for the interaction network was shown in Additional file **1**  Additional file 1: Table S1. Overlap network between DEGs and DMRs

Paper: PMC8182906
